Source: Rummagene, which extracts columns of genes from supplementary tables. Genes are given as human symbols even where the study used another organism, and not in the table's order.

Genes (763): A2M, AADAT, AANAT, ABCF1, ABL1, ACAA2, ACACA, ACACB, ACADL, ACAP2, ACAT1, ACAT2, ACMSD, ACOT12, ACOX1, ACSF3, ACY1, ADA, ADH1A, ADH1B, ADH1C, ADH4, ADH6, ADH7, ADK, ADORA2A, AFMID, AGK, AGXT, AGXT2, AK3, AKR1C4, AKT1, AKT1S1, AKT2, AKT3, ALDH2, ALDOA, ALDOB, ALOX12, ALOX15, ALOX5, AMDHD1, AMPD1, AMPD2, AMPD3, AOC1, AOC3, AOX1, AP2S1, APOA1, APOA2, APOA4, APOB, APOC2, APOC3, APOE, APOM, APRT, AR, ARF5, ARG1, ARID1A, ARID1B, ARID2, ARPC4, ASCL1, ASH1L, ASL, ASMT, ASNS, ASPA, ASPG, ASPNAT, ASS1, ATF4, ATF7, ATF7IP, ATG101, ATG2B, ATOX1, ATP5F1D, ATP5ME, ATP6V1F, ATXN7, BAD, BCL2, BCL2A1, BCL2L1, BHMT, BHMT2, BIRC3, BLK, BRAF, BRCA1, BRCA2, BRCC3, BRIP1, BTK, BUB1, BUB1B, CA12, CA9, CAB39, CACNA1A, CACNA1E, CACNB4, CACNG2, CACNG3, CACNG7, CAD, CARD11, CAT, CBL, CBR4, CCL13, CCL19, CCL4, CCL5, CCNA1, CCNA2, CCNB2, CCND1, CD14, CD163, CD180, CD19, CD209, CD244, CD247, CD27, CD274, CD276, CD28, CD36, CD3D, CD3E, CD3G, CD4, CD40LG, CD6, CD63, CD68, CD84, CD8A, CD8B, CDA, CDC20, CDCA5, CDCA8, CDK9, CEACAM3, CENPA, CHMP2A, CHMP6, CLOCK, CLSPN, CMKLR1, COG7, COL4A1, COL6A1, COL6A3, COPS6, COX14, COX4I1, COX5A, COX5B, COX6A1, COX6B1, COX7B, COX7C, COX8A, COXFA4, CPA3, CPS1, CPT1A, CREB3L3, CS, CSF3R, CTCF, CTLA4, CTPS1, CTSA, CTSD, CTSL, CTSS, CTSW, CTSZ, CXCL9, CXCR6, CYBB, CYP1A1, CYP1A2, CYP1B1, CYP4A11, CYP4A22, CYP8B1, D2HGDH, DAO, DCK, DDC, DEPTOR, DERA, DGLUCY, DGUOK, DHX16, DMGDH, DNAJC14, DTL, DUOX1, DUOX2, ECHS1, EDC3, EEA1, EFNA4, EGFR, EHHADH, EME1, ENO1, ENO3, EOMES, EPC1, ERCC6, ERN1, EXO1, EZH2, FABP5, FAH, FAHD1, FANCA, FANCD2, FANCI, FASLG, FASN, FBP1, FCAR, FCF1, FCRL2, FDX1, FDXR, FGF1, FH, FLT1, FLT3, FNIP1, FNIP2, FOLH1, FOLR1, FOLR3, FOXM1, FOXP3, FPR1, FTCD, G6PC1, G6PD, GABARAP, GAD1, GADL1, GAPDH, GAPDHS, GAPVD1, GART, GATM, GBA1, GCDH, GCK, GCLC, GDA, GLRX, GLS, GLS2, GLUD1, GLUL, GLYAT, GLYCTK, GMPR, GMPR2, GMPS, GNG12, GNLY, GNS, GOT1, GOT2, GPI, GPS1, GPT, GPX1, GPX4, GRAP2, GRIN1, GSK3B, GTSE1, GUSB, GYS2, GZMA, GZMB, GZMH, H6PD, HAAO, HACD2, HADH, HDC, HERC1, HEXA, HEXB, HIF1A, HIF3A, HJURP, HK1, HK2, HK3, HLA-A, HLA-C, HLA-DQA1, HLA-DRB1, HLA-E, HMOX1, HNF4A, HPD, HPRT1, HRAS, HSD11B1, HSD17B8, HSF1, HSF2, HSPA2, HSPA4, HSPE1, ICOS, IDH1, IDH2, IDH3A, IDH3B, IDH3G, IDNK, IDO1, IDO2, IFNG, IL10, IL2, IL21R, IL2RA, IL4, IL4I1, IL6, IL7, IMPDH1, IMPDH2, INMT, INSR, IRF1, IRF4, ITCH, ITGA1, ITGA11, ITGAM, ITGB1, ITGB2, ITGB5, ITK, JAK2, KANSL1, KAT6A, KDM3B, KEAP1, KIF2C, KIR3DL3, KLRB1, KLRD1, KLRK1, KMO, KMT2A, KMT2D, KMT2E, KPNA2, KRAS, KRT1, KYAT1, KYAT3, KYNU, L2HGDH, LAG3, LAMA4, LAMB1, LAMC1, LAMTOR2, LAMTOR4, LAMTOR5, LAT, LCK, LDHA, LDHB, LDHC, LEPR, LTA, LTA4H, LTB, LTC4S, LY86, LY96, MAP1LC3B, MAP2K1, MAP2K2, MAP2K3, MAP3K12, MAPDA, MAPK1, MAPK8, MAPK8IP1, MAPKAP1, MAPT, MAT1A, MAT2A, MCAT, ME2, MGST3, MKI67, MLST8, MLYCD, MPC1, MPC2, MPO, MRAS, MRPS5, MS4A1, MS4A2, MS4A4A, MSH2, MSRB2, MTF1, MTOR, MYB, MYBL1, MYBL2, MYC, MYCL, MYCN, MYD88, NAALAD2, NADK, NADK2, NAGLU, NCAPH, NCOA2, NCOR1, NCR1, NDC1, NDUFA1, NDUFA11, NDUFA12, NDUFA13, NDUFA2, NDUFA3, NDUFA6, NDUFA7, NDUFB1, NDUFB10, NDUFB11, NDUFB2, NDUFB4, NDUFB7, NDUFB8, NDUFS7, NDUFS8, NEDD8, NEU1, NFAT5, NFE2L2, NFKB1, NFKB2, NFS1, NGFR, NKG7, NME1, NME2, NOD2, NOS1, NOS2, NOS3, NOX1, NOX3, NOX4, NPM1, NPR1, NPR2, NQO1, NR2F1, NRAS, NRDE2, NRF1, NSD1, NT5E, NUP205, NUP62, OAT, OAZ1, ODC1, OGDH, OGDHL, OTC, PAH, PCK1, PCK2, PCLAF, PDCD1, PDCD1LG2, PDGFB, PDGFRB, PDHA1, PDK1, PDK2, PDK3, PDK4, PDP1, PDPK1, PEBP1, PEMT, PFKFB1, PFKL, PFKM, PGAM2, PGD, PGK1, PGM2, PHGDH, PIK3C2A, PIK3CA, PIK3CB, PIK3CD, PIK3R1, PIK3R2, PIK3R3, PIK3R4, PKLR, PKM, PLA2G15, PLCG1, PLK1, PNOC, PNP, POLE, POLR2A, PPARG, PPARGC1A, PPAT, PPM1A, PRDX1, PRDX5, PRF1, PRIM1, PRIM2, PRKAA1, PRKAA2, PRKAB1, PRKAB2, PRKAG1, PRKAG2, PRKCG, PRKN, PRODH2, PRPS1, PRR5, PSAT1, PSMA3, PSMA7, PSMB1, PSMB10, PSMB3, PSMC1, PSMD13, PSME2, PSPH, PTEN, PTGER4, PTGES, PTGS1, PTGS2, PTK2, PTK6, PTPN5, PTPRC, PUDP, PYCR1, PYCR2, PYCR3, RAD51, RAD51AP1, RANBP2, RB1CC1, RBBP5, RBKS, RBP4, RELA, REST, RGN, RICTOR, RIMKLA, RIMKLB, RPIA, RPL23, RPLP0, RPS6KA1, RPS6KB1, RPS6KB2, RPTOR, RRAGC, RRM1, RRM2, RUNX1, RUNX2, S100A1, S100A12, SAP130, SCD, SDHA, SDHB, SDHC, SDS, SDSL, SEC13, SELENOK, SEM1, SERINC1, SERINC2, SERINC3, SERINC5, SH2D1A, SHMT1, SHMT2, SIGLEC5, SLC16A1, SLC16A11, SLC16A13, SLC16A2, SLC16A3, SLC16A6, SLC16A7, SLC16A8, SLC1A5, SLC25A1, SLC27A1, SLC2A1, SLC2A14, SLC2A3, SLC2A5, SLC2A6, SLC2A8, SLC3A1, SLC3A2, SLC6A12, SLC6A18, SLC6A19, SLC7A11, SLC7A5, SLC7A9, SMAD2, SMAD3, SMAD4, SNF8, SOD1, SOD2, SOD3, SOS1, SOS2, SOX2, SPIB, SQSTM1, SREBF1, SREBF2, SRM, SRR, STAM2, STAT1, STAT3, STAT5A, STAT6, STK11, STK11IP, STK3, TALDO1, TBC1D10B, TBK1, TBP, TBX21, TBXAS1, TCL1A, TDO2, TECR, TELO2, TET2, TF, TFAM, TFRC, TH, THBS1, THBS2, TIGAR, TIGIT, TIMELESS, TK1, TK2, TKT, TLK2, TLR10, TLR2, TLR4, TLR7, TNF, TNFRSF17, TNFRSF4, TP53, TP63, TPH1, TPR, TPX2, TRAF1, TRAF6, TRAT1, TTPA, TTR, TXN, TXN2, TXNRD1, TYMP, TYMS, UBB, UBE2C, UBE2T, UCK1, UCK2, UCKL1, UMPS, UPP1, UPP2, UQCR10, UQCR11, UQCRQ, USP39, USP8, VEGFA, VHL, VPS28, WASHC4, WDR45, WNT1, WNT2, WRN, XDH, XRCC2, YWHAZ, ZAP70, ZNF100, ZNF136, ZNF253, ZNF254, ZNF43, ZNF610, ZNF675, ZNF682, ZNF708, ZNF85, ZNF91, ZNF93
Column: NIHMS1748607-supplement-4.xlsx-Sheet1-Unnamed_1
Caption: expression analysis was conducted using the NanoString metabolism gene-panel analysis (full dataset presented in **Table S4**)

Paper: PMC8552368
